Paper: PMC12363384 (part 6 of 22)
Gene lists read by software from the paper's tables and supplementary files (Rummagene). Names were converted to human gene symbols, whatever the organism studied; row order is not kept.

Column: FSB2-39-e70951-s005.xlsx-DS4_6-Unnamed_2
Genes (2323): A1BG, A2M, AAK1, AAMDC, AARS1, ABAT, ABCB9, ABCE1, ABCF1, ABHD14B, ABI1, ABI3BP, ABRACL, ABRAXAS2, ACAA1, ACAA2, ACAD9, ACADM, ACAN, ACAT1, ACAT2, ACBD3, ACLY, ACO1, ACO2, ACP1, ACSF2, ACSL3, ACSL4, ACSS1, ACSS2, ACSS3, ACTA2, ACTL6A, ACTN1, ACTN4, ACTR1A, ACTR1B, ACY1, ADA, ADAM12, ADAMDEC1, ADAMTS1, ADAMTS13, ADAMTS4, ADAMTSL4, ADAR, ADD1, ADD2, ADD3, ADGRA2, ADGRF5, ADGRL4, ADH5, ADK, ADM, ADO, ADRM1, ADSL, AEBP1, AFAP1L2, AFDN, AFG3L2, AFM, AFP, AGAP1, AGO1, AGRN, AHCY, AHCYL2, AHI1, AHNAK, AHSA1, AIDA, AIF1, AIFM1, AK2, AK3, AKAP1, AKAP12, AKAP13, AKAP8L, AKR1A1, AKR1B1, AKR1B10, AKR7A2, ALAD, ALB, ALCAM, ALDH16A1, ALDH18A1, ALDH1A1, ALDH1L1, ALDH2, ALDH3A2, ALDH5A1, ALDH7A1, ALDH9A1, ALDOA, ALDOB, ALDOC, ALPL, AMACR, AMBP, AMDHD2, AMPH, AMY2A, ANGPTL3, ANK2, ANK3, ANKFY1, ANKRD13A, ANP32B, ANP32E, ANXA11, ANXA3, ANXA5, ANXA6, ANXA7, ANXA8, AOC3, AP1B1, AP1G1, AP1M1, AP1M2, AP1S1, AP2A1, AP2A2, AP2B1, AP2M1, AP2S1, AP3B1, AP3D1, APCS, APEH, API5, APIP, APMAP, APOA1, APOA2, APOA4, APOB, APOC3, APOD, APOE, APOF, APOH, APOM, APOO, APP, APPL1, APPL2, APRT, ARF3, ARF4, ARFGAP3, ARFIP1, ARG1, ARGLU1, ARHGAP1, ARHGAP17, ARHGDIA, ARHGEF19, ARHGEF37, ARHGEF7, ARID1A, ARIH1, ARL1, ARL2, ARL3, ARL6IP1, ARL8A, ARL8B, ARMC1, ARMC10, ARPC1A, ARPC1B, ARPC2, ARPC3, ARPC4, ARPC5, ARPC5L, ARPIN, ARPP19, ARRB1, ARSA, ARSB, AS3MT, ASAH1, ASF1A, ASL, ASPH, ASRGL1, ASS1, ATF7IP2, ATG4A, ATL3, ATOX1, ATP1A1, ATP1B1, ATP1B3, ATP2A2, ATP2B4, ATP5F1B, ATP5PF, ATP6V1A, ATP6V1H, ATR, ATXN10, ATXN2L, AXL, AZGP1, BAG2, BAG3, BAG5, BAG6, BAK1, BANF1, BAX, BAZ1A, BBS9, BCAM, BCAP29, BCAP31, BCAS2, BCAT1, BCL2L13, BCLAF1, BGN, BHMT, BIN1, BLMH, BLOC1S2, BLVRA, BMP1, BOD1L1, BOLA2B, BORCS5, BORCS6, BPHL, BPNT1, BRD4, BRI3BP, BROX, BSG, BTD, BTF3, BTF3L4, BUB3, BUD31, BZW1, BZW2, C1QA, C1QB, C1QBP, C1QC, C1R, C2, C3, C4A, C4BPA, C5, C6, C7, C8A, C8B, C9, CA2, CA8, CAB39, CAB39L, CACNA2D1, CACYBP, CADM1, CALB1, CALD1, CALML5, CALU, CAMK2B, CAND1, CAP1, CAP2, CAPG, CAPN1, CAPN2, CAPN5, CAPNS1, CAPS, CAPZA1, CAPZA2, CARHSP1, CARMIL1, CASK, CASP3, CASP6, CAST, CAT, CAV1, CAVIN1, CAVIN2, CBFB, CBS, CBX1, CBX3, CBX5, CCAR1, CCAR2, CCDC110, CCDC124, CCDC171, CCDC22, CCDC25, CCDC6, CCDC91, CCS, CCT2, CCT3, CCT4, CCT5, CCT6A, CCT7, CCT8, CD14, CD248, CD276, CD2AP, CD34, CD44, CD47, CD55, CD58, CD59, CD5L, CD74, CD81, CD9, CD93, CD99, CDC37, CDC42, CDC5L, CDH1, CDH11, CDH13, CDH17, CDH19, CDH2, CDH5, CDH6, CDKN2AIP, CDR2L, CDSN, CDV3, CEACAM1, CENPF, CENPV, CETN2, CFAP43, CFD, CFH, CFI, CFL1, CFL2, CFP, CGN, CHAMP1, CHD4, CHIA, CHKB, CHL1, CHMP2A, CHMP4A, CHMP4B, CHORDC1, CHST3, CILP2, CIRBP, CKAP4, CKB, CLCC1, CLEC11A, CLEC3B, CLIC1, CLIC4, CLMN, CLTA, CLTB, CLTC, CLU, CMAS, CMBL, CNDP2, CNN1, CNN2, CNN3, CNOT1, CNOT10, CNOT12, CNOT3, CNP, CNPY2, CNPY3, CNPY4, CNRIP1, CNST, CNTF, CNTN1, COA6, COL11A1, COL12A1, COL14A1, COL18A1, COL1A1, COL1A2, COL21A1, COL2A1, COL3A1, COL4A1, COL5A1, COL5A3, COL6A1, COL6A2, COL6A3, COMMD5, COMP, COMT, COPA, COPB1, COPB2, COPS2, COPS4, COPS5, COPS6, COPS7A, COPS7B, COPS8, COPZ2, CORO1B, CORO1C, COTL1, COX5A, COX5B, COXFA4, CP, CPB2, CPN1, CPN2, CPNE1, CPQ, CPSF6, CPSF7, CPT1A, CPT2, CRABP1, CREG1, CREM, CRIP2, CRIPT, CRK, CRKL, CRNKL1, CROT, CRTC1, CRYAB, CRYBG1, CRYL1, CRYM, CRYZ, CS, CSAD, CSDE1, CSF1R, CSN1S1, CSN2, CSPG4, CSRP1, CSRP2, CST3, CST6, CSTF1, CSTF2, CSTF3, CTBP1, CTBP2, CTNNA1, CTNNB1, CTNNBL1, CTNND1, CTPS2, CTSB, CTSC, CTSD, CTSH, CTSS, CTSZ, CTTN, CUL1, CUL2, CUL3, CUL4A, CUL4B, CUL5, CUTC, CWC15, CXADR, CYB5B, CYB5R3, CYBB, CYBRD1, CYC1, CYFIP1, CYP20A1, CYP39A1, CYRIB, CZIB, DAB2, DAG1, DAP, DARS1, DAZAP1, DBI, DBN1, DBNL, DCAF8, DCHS1, DCLK1, DCN, DCPH1, DCPS, DCTN1, DCTN2, DCTN3, DCTN4, DCTN6, DCXR, DDAH1, DDAH2, DDB1, DDI2, DDX1, DDX17, DDX21, DDX23, DDX28, DDX31, DDX3X, DDX41, DDX42, DDX46, DDX6, DECR1, DEK, DENND10, DENND4C, DENR, DES, DFFA, DHDH, DHRS11, DHX15, DHX30, DIABLO, DIAPH1, DKC1, DKK3, DLAT, DLD, DLG1, DLGAP4, DLST, DMD, DNAH8, DNAJA1, DNAJA2, DNAJB1, DNAJB2, DNAJB4, DNAJB6, DNAJC7, DNAJC8, DNAJC9, DNAL1, DNM1L, DNMT3A, DNPEP, DOCK9, DPCD, DPP3, DPP7, DPP9, DPY30, DPYD, DPYSL2, DPYSL3, DR1, DSC2, DSG1, DSG2, DSP, DST, DSTN, DTNA, DUSP28, DUSP3, DUT, DYM, DYNC1H1, DYNC1I2, DYNC1LI1, DYNC1LI2, DYNLL2, DYNLT3, ECH1, ECI2, EDF1, EEA1, EEF1B2, EEF1D, EEF1E1, EEF1G, EEF2, EFEMP1, EFEMP2, EFNB2, EGFLAM, EGFR, EGLN1, EHD1, EHD2, EIF2A, EIF2AK2, EIF2B1, EIF2B5, EIF2S2, EIF2S3, EIF3M, EIF4A1, EIF4A2, EIF4B, EIF4E, EIF4G1, EIF4H, EIF5, EIF5A, EIF5B, ELAVL1, ELOA, ELOB, ELP3, EMD, EMILIN1, EML1, EML2, EML4, ENAH, ENDOG, ENO1, ENO2, ENOSF1, ENPP1, ENPP2, ENPP4, ENPP6, ENSA, EPB41, EPB41L1, EPB41L2, EPB41L3, EPCAM, EPHX1, EPHX2, EPN1, EPPK1, EPRS1, EPS15, EPS15L1, EPS8, ERAP1, ERAP2, ERC1, ERCC5, ERGIC1, ERH, ERP29, ESD, ESYT1, ESYT2, ETF1, ETFA, EVL, EWSR1, EXOC7, EXOC8, EXOSC6, EXOSC7, EXOSC9, F11, F11R, F12, F13A1, F13B, F2, F5, F7, F9, FABP1, FABP3, FABP5, FABP7, FADD, FADS1, FAHD2B, FAM107B, FAM114A1, FAM151B, FAM169A, FAM174A, FAM184B, FAM20C, FAM50A, FAP, FARP1, FARSA, FARSB, FASN, FAU, FBL, FBLN1, FBLN2, FBLN5, FBP1, FBXO22, FCGBP, FDFT1, FDPS, FERMT2, FETUB, FGA, FGB, FGD1, FGD5, FGG, FGL2, FH, FHL1, FHL2, FHL3, FKBP15, FKBP3, FKBP4, FKBP5, FKBP9, FLNA, FLNB, FLNC, FLRT2, FLT4, FMOD, FMR1, FN1, FN3KRP, FNBP1, FNDC1, FNTA, FNTB, FOLR1, FRG1, FRY, FSCN1, FSIP2, FST, FSTL1, FTH1, FTL, FTO, FTSJ3, FUBP1, FUBP3, FUCA1, FUCA2, FUS, FXR1, FYB2, FYCO1, G3BP2, G6PD, GAA, GABPB1, GAK, GALK1, GALK2, GALM, GALT, GAMT, GANAB, GAPDHS, GARIN1B, GARNL3, GART, GATAD2A, GBP1, GBP6, GC, GCLC, GCLM, GCN1, GDA, GDI2, GFPT1, GFRA2, GFUS, GGA1, GGA2, GGCT, GGH, GGPS1, GIPC1, GIPC2, GIT1, GLB1, GLG1, GLIPR2, GLO1, GLOD4, GLTP, GLUD1, GLUL, GLYR1, GM2A, GMDS, GMFB, GMFG, GMPPA, GMPPB, GMPR2, GMPS, GNA11, GNAI2, GNAI3, GNAO1, GNAQ, GNB1, GNB2, GNB4, GNG10, GNG11, GNG2, GNL1, GNPDA1, GNPDA2, GNPTG, GNS, GOLGA4, GOLGA5, GOLGB1, GOLM1, GORAB, GORASP2, GOSR1, GOT1, GOT2, GP1BA, GP2, GPC1, GPD1L, GPI, GPLD1, GPS1, GPT2, GPX1, GPX3, GPX7, GRB2, GRHPR, GRN, GRP, GRPEL1, GSDME, GSKIP, GSN, GSPT1, GSR, GSS, GSTA1, GSTA2, GSTA4, GSTM3, GSTM4, GSTT1, GTF2F2, GUSB, GYG1, H1-0, H1-10, H1-3, H1-4, H2BC21, H6PD, HABP2, HADH, HADHA, HAGH, HBB, HCFC1, HCLS1, HDAC7, HDDC3, HDGF, HDGFL2, HDGFL3, HDHD2, HDLBP, HEBP1, HEBP2, HERC4, HEXA, HEXIM1, HGFAC, HGS, HIBADH, HIBCH, HIF1AN, HIKESHI, HINT2, HK1, HM13, HMBS, HMCN1, HMGA1, HMGCS1, HMGN5, HMOX1, HMOX2, HNMT, HNRNPA1, HNRNPA2B1, HNRNPA3, HNRNPAB, HNRNPC, HNRNPD, HNRNPDL, HNRNPH1, HNRNPH3, HNRNPL, HNRNPLL, HNRNPM, HNRNPR, HNRNPU, HNRNPUL1, HNRNPUL2, HP, HP1BP3, HPRT1, HPX, HRG, HS1BP3, HSBP1, HSCB, HSD17B1, HSD17B13, HSD17B4, HSPA2, HSPA4, HSPA4L, HSPA6, HSPA9, HSPB6, HSPB7, HSPBP1, HSPD1, HSPE1, HSPG2, HSPH1, HTATSF1, HUWE1, HYI, HYOU1, IAH1, ICAM1, ICOSLG, IDE, IDH2, IDH3A, IDI1, IFIT5, IGBP1, IGFBP1, IGFBP2, IGFBP3, IGFBP4, IGFBP6, IGFBP7, IGL, IK, IL6ST, ILF2, ILF3, ILKAP, IMMT, IMPDH2, ING5, INO80D, INPP1, IPO5, IPO7, IPO8, IPO9, IQGAP1, IQGAP2, IRF2BP2, IRF6, IRGQ, ISCU, ISLR, ISOC1, IST1, ITGA6, ITGB1, ITGB4, ITIH1, ITIH2, ITIH3, ITIH4, ITPA, ITPKA, ITPKB, IWS1, JCHAIN, JPT2, JUP, KARS1, KCTD12, KDM1A, KHDRBS1, KHK, KIAA1217, KIAA1958, KIF13B, KIF5B, KLC1, KLHL3, KLKB1, KMT2A, KNG1, KPNA3, KPNA4, KPNB1, KRT1, KRT10, KRT14, KRT16, KRT17, KRT18, KRT19, KRT2, KRT25, KRT3, KRT31, KRT5, KRT6A, KRT7, KRT73, KRT74, KRT75, KRT83, KRT84, KRT85, KTN1, KYAT1, L3HYPDH, LAMA2, LAMA4, LAMA5, LAMB1, LAMB2, LAMC1, LAMP1, LAMP2, LAMTOR1, LAMTOR3, LAMTOR4, LAMTOR5, LANCL1, LANCL2, LAP3, LARP7, LASP1, LBP, LBR, LCAT, LCMT1, LCN2, LCP1, LDHA, LDHB, LEMD2, LEO1, LETM1, LGALS1, LGALS3, LGALS3BP, LHPP, LIMA1, LIMS1, LIMS2, LIN7C, LLGL1, LMAN1, LMAN2, LMCD1, LMNA, LMNB1, LMNB2, LMO7, LMOD1, LONP1, LOX, LPP, LRBA, LRG1, LRIG3, LRP1, LRP2, LRPAP1, LRPPRC, LRRC47, LRRC59, LRRFIP1, LRRFIP2, LRRK1, LSAMP, LSM14A, LSM2, LSM3, LSM4, LSM6, LSM7, LSM8, LSP1, LTA4H, LTBP1, LTBP4, LTF, LUC7L, LUC7L2, LUC7L3, LUZP1, LXN, LY6G6C, LYAR, LYPLA1, LYPLA2, LYPLAL1, LZIC, LZTFL1, MACF1, MACROH2A1, MAD1L1, MAGED2, MAN2C1, MANBA, MAP1A, MAP1B, MAP2, MAP2K1, MAP3K20, MAP4, MAP7, MAPK3, MAPK9, MAPRE1, MAPRE3, MARCKSL1, MARS1, MASP1, MASP2, MAT2A, MAT2B, MATR3, MAVS, MB, MBL2, MBLAC1, MBNL1, MCAM, MCM2, MCM6, MCU, MDH1, MDH2, MDK, ME1, ME2, MECP2, MECR, MEF2D, MEGF10, MELTF, MEMO1, MEPCE, MET, METAP1, METAP2, MFAP1, MFAP5, MGAM2, MGAT1, MGAT2, MIA3, MIF, MLEC, MMP2, MMRN2, MOB1A, MOGS, MOV10, MPI, MPP7, MPPED2, MPRIP, MPST, MRC2, MRI1, MRPL12, MRPS18A, MSH2, MSH6, MSI2, MSN, MSRA, MSRB3, MTA2, MTAP, MTDH, MTHFD1, MTHFR, MTPN, MTREX, MTX1, MUSTN1, MVP, MX1, MXRA7, MXRA8, MYBBP1A, MYCBP, MYDGF, MYEF2, MYH10, MYH11, MYH14, MYH9, MYL6, MYL9, MYLK, MYO1B, MYO1C, MYO6, MYOC, MYOF, MYT1L, NAA15, NACA, NAE1, NAGA, NAGK, NAGLU, NAMPT, NANS, NAP1L1, NAP1L4, NARS1, NASP, NBEA, NCAM1, NCBP1, NDRG1, NDRG2, NDRG4, NDUFA6, NDUFS1, NDUFS4, NDUFV1, NDUFV3, NECAP1, NECTIN1, NECTIN2, NEDD8, NEK9, NELFB, NELL2, NEO1, NES, NEXN, NF2, NFIA, NFIC, NHLRC2, NHLRC3, NIBAN1, NIBAN2, NID1, NID2, NIF3L1, NIT2, NKTR, NKX2-2, NLRP1, NME2, NME3, NMRAL1, NNT, NOLC1, NONO, NOP14, NOP16, NOP58, NOTCH1, NOTCH3, NPC2, NPEPPS, NPL, NPLOC4, NPM1, NPNT, NQO1, NQO2, NRAS, NRBP1, NRCAM, NRP1, NRP2, NSDHL, NSF, NSFL1C, NSUN2, NT5C2, NTAN1, NUCB1, NUCB2, NUCKS1, NUDC, NUDCD1, NUDCD2, NUDCD3, NUDT12, NUDT15, NUDT16, NUDT5, NUDT9, NUMA1, NUP214, NUP37, NUP50, NUP62, NUP88, NUP93, NUP98, NUTF2, NXN, OAF, OARD1, OAT, OCIAD2, OCLN, OGA, OGDH, OGT, OLA1, OLFML1, OLFML3, OMD, OSBP, OSBPL8, OSGEP, OSMR, OSTF1, OTUB1, OXCT1, OXR1, OXSR1, P4HB, PA2G4, PAAF1, PABPC4, PACS1, PACSIN2, PAF1, PAICS, PAIP1, PAK1, PAK2, PALLD, PALM, PANK4, PAPSS1, PARK7, PARN, PARP1, PARVA, PAWR, PBDC1, PBXIP1, PC, PCBD1, PCBP1, PCBP2, PCCA, PCDH1, PCDH12, PCDH18, PCDHGC3, PCID2, PCMT1, PCNA, PCNP, PCOLCE, PCP4, PCP4L1, PCYOX1, PCYT1A, PDAP1, PDCD10, PDCD4, PDCD5, PDCD6, PDCD6IP, PDCD7, PDCL3, PDE2A, PDGFRA, PDHB, PDIA4, PDIA6, PDLIM1, PDLIM3, PDLIM4, PDLIM5, PDS5A, PDS5B, PDXDC1, PDXK, PDZD11, PEA15, PEBP4, PEF1, PENK, PEPD, PEX14, PFAS, PFDN1, PFDN2, PFDN4, PFDN5, PFDN6, PFKFB2, PFKL, PFKP, PFN1, PFN2, PGAM1, PGD, PGGT1B, PGK1, PGLS, PGLYRP1, PGLYRP2, PGM1, PGM2, PGM2L1, PGM3, PGM5, PGP, PGR, PGRMC1, PGRMC2, PHB2, PHF5A, PHGDH, PHYHD1, PI16, PIN4, PINLYP, PITPNA, PITPNB, PITRM1, PKD2L2, PKM, PKP1, PLA2G7, PLAA, PLBD1, PLBD2, PLCD1, PLCG1, PLEC, PLEKHA4, PLEKHA5, PLG, PLIN3, PLIN4, PLRG1, PLS1, PLS3, PLTP, PLVAP, PLXDC1, PLXDC2, PLXNB2, PML, PMM2, PNN, PNPO, POLR2A, POLR2C, POLR2D, POLR2F, POLR2G, POLR2H, PON1, POR, POSTN, PPA2, PPARD, PPAT, PPCS, PPFIA1, PPIA, PPIB, PPIE, PPIH, PPIL1, PPM1A, PPM1B, PPM1H, PPP1CA, PPP1CB, PPP1CC, PPP1R12A, PPP1R14A, PPP1R18, PPP1R1B, PPP1R9B, PPP2CA, PPP2CB, PPP2R1A, PPP2R2A, PPP2R5E, PPP3CA, PPP4C, PPP5C, PPP6C, PPT1, PPWD1, PRDX1, PRDX2, PRDX4, PRDX5, PREB, PREP, PRG4, PRKACA, PRKACB, PRKAR1A, PRKAR2A, PRKAR2B, PRKCSH, PRKG1, PROC, PRODH, PROS1, PRPF19, PRPF3, PRPF31, PRPF4, PRPF40A, PRPF8, PRPS1, PRPS2, PRPSAP1, PRRC1, PRRC2C, PRSS8, PSAP, PSAT1, PSMA1, PSMA2, PSMA3, PSMA4, PSMA5, PSMA6, PSMA7, PSMB1, PSMB10, PSMB2, PSMB3, PSMB4, PSMB5, PSMB6, PSMB7, PSMB8, PSMB9, PSMC2, PSMC3, PSMC4, PSMC6, PSMD1, PSMD10, PSMD11, PSMD12, PSMD13, PSMD14, PSMD3, PSMD4, PSMD5, PSMD6, PSMD7, PSMD8, PSMD9, PSME1, PSMG1, PSMG2, PSPC1, PSPH, PTBP1, PTER, PTGDS, PTGES3, PTGFRN, PTGR1, PTGR2, PTK7, PTMA, PTMS, PTN, PTP4A2, PTPN1, PTPN11, PTPN2, PTPN23, PTPRF, PTPRK, PTPRS, PTPRU, PTRHD1, PTX3, PUDP, PURA, PURB, PUS3, PXDN, PYGB, PYGL, PYGM, QDPR, QNG1, QPRT, RAB10, RAB11B, RAB14, RAB18, RAB1A, RAB1B, RAB25, RAB2A, RAB34, RAB35, RAB5A, RAB5B, RAB6A, RAB7A, RAB8A, RABEP1, RABEP2, RABGAP1, RABGGTB, RABIF, RAD23A, RAD23B, RAD54L, RAI14, RALA, RALB, RALGPS1, RALY, RAN, RANBP1, RANBP2, RANBP3, RANGAP1, RAP1B, RAP1GDS1, RAP2C, RAVER1, RBBP4, RBBP5, RBBP7, RBM10, RBM12, RBM14, RBM17, RBM25, RBM3, RBM39, RBM8A, RBMX, RBP1, RBP4, RBPMS, RBX1, RCC1, RCC2, RCN1, RCN2, RCN3, RDH13, RDX, RECK, REEP5, REPS1, REV3L, REXO2, RFTN1, RGN, RGS10, RHOG, RIDA, RNASET2, RNF17, RNF213, RNF7, RNH1, RNPEP, RNPS1, RO60, ROBO1, ROBO4, ROCK1, ROCK2, RP2, RPA1, RPA2, RPE, RPL10A, RPL11, RPL12, RPL13, RPL13A, RPL14, RPL15, RPL17, RPL18A, RPL19, RPL21, RPL23, RPL24, RPL26, RPL27, RPL28, RPL29, RPL3, RPL30, RPL32, RPL34, RPL36, RPL37, RPL37A, RPL38, RPL4, RPL6, RPL7, RPL7A, RPL8, RPL9, RPLP0, RPLP2, RPN1, RPN2, RPRD1B, RPS10, RPS11, RPS13, RPS14, RPS15, RPS15A, RPS16, RPS17, RPS18, RPS19, RPS2, RPS20, RPS21, RPS24, RPS25, RPS26, RPS27, RPS27A, RPS27L, RPS28, RPS3, RPS3A, RPS4X, RPS5, RPS6, RPS7, RPS9, RPSA, RRAS, RRBP1, RRM1, RRP12, RSF1, RSL1D1, RSRC2, RSU1, RTCB, RTF1, RTN3, RTN4, RUVBL1, RUVBL2, RWDD1, S100A11, S100A13, S100A14, S100A16, S100A2, S100A8, S100B, SAA4, SACS, SAE1, SAFB, SAFB2, SAMHD1, SAMM50, SAPCD2, SAR1A, SARNP, SART1, SBDS, SBSN, SCARB2, SCFD1, SCIN, SCLY, SCN2A, SCN4A, SCO1, SCP2, SCRN1, SCUBE2, SDC4, SDE2, SDHA, SEC16A, SEC22B, SEC23A, SEC23B, SEC23IP, SEC24C, SEC24D, SEC31A, SEC61B, SEC62, SELENBP1, SELENOP, SEMA4B, SEMA5A, SEPHS1, SEPTIN11, SEPTIN6, SEPTIN7, SEPTIN8, SEPTIN9, SERBP1, SERPINA10, SERPINA11, SERPINA5, SERPINB1, SERPINB12, SERPINB13, SERPINB5, SERPINB6, SERPIND1, SERPING1, SERPINH1, SET, SETD7, SF1, SF3A1, SF3A2, SF3A3, SF3B1, SF3B2, SF3B3, SF3B4, SF3B5, SFN, SFPQ, SGTA, SH3BGR, SH3BGRL, SH3BGRL2, SH3BGRL3, SH3GL1, SH3GLB1, SH3GLB2, SH3PXD2B, SHBG, SHFL, SHMT2, SHPK, SHTN1, SIAE, SIN3A, SIPA1, SIRPA, SIRT2, SKIC2, SKIC3, SKIC8, SLC25A1, SLC25A10, SLC25A12, SLC25A24, SLC3A2, SLC44A1, SLC44A2, SLK, SLMAP, SLTM, SMAD4, SMAP1, SMARCA5, SMARCC1, SMARCD2, SMARCE1, SMC3, SMPD1, SMPDL3A, SMPDL3B, SMS, SMTN, SMU1, SMYD5, SNAP23, SND1, SNF8, SNRNP200, SNRPA, SNRPA1, SNRPB, SNRPB2, SNRPC, SNRPD1, SNRPD2, SNRPE, SNRPF, SNRPG, SNTB2, SNX1, SNX12, SNX18, SNX2, SNX3, SNX5, SNX6, SNX9, SOD1, SOD3, SON, SORBS1, SORBS2, SORBS3, SORD, SOX17, SP3, SPAG9, SPARC, SPARCL1, SPART, SPCS2, SPINK5, SPINT1, SPINT2, SPO11, SPP1, SPR, SPTAN1, SPTBN2, SQOR, SQSTM1, SRA1, SRC, SRGN, SRI, SRM, SRP19, SRP54, SRP68, SRP72, SRP9, SRPK2, SRPRB, SRRM1, SRRM2, SRSF1, SRSF11, SRSF4, SRSF5, SRSF6, SSB, SSC5D, SSR3, SSRP1, ST13, STAB1, STAG1, STAM, STAMBP, STAT1, STAU1, STIM1, STIP1, STK24, STK38L, STMN1, STOM, STRAP, STRBP, STRN3, STT3A, STUB1, STX12, STX18, STX6, STX7, STXBP2, SUB1, SUCLA2, SUCLG1, SUGT1, SUMO1, SUMO3, SUN2, SUPT16H, SUPT5H, SUPT6H, SUSD1, SVIL, SWAP70, SYCE2, SYCP3, SYNC, SYNCRIP, SYNE2, SYNM, SYNPO2, SYPL1, SZRD1, TACC1, TAF15, TAGLN2, TALDO1, TAPBP, TARDBP, TARS3, TATDN1, TAX1BP3, TBC1D20, TBC1D24, TBC1D4, TBCA, TBCC, TBCD, TBL1XR1, TBL2, TCEA1, TCERG1, TCOF1, TCP11L2, TDRD5, TERF2, TES, TEX264, TF, TFG, TFPI2, TFRC, TG, TGFBR3, TGM1, TGM2, THBS1, THBS4, THNSL1, THRAP3, THSD7A, THTPA, THUMPD1, THY1, THYN1, TIAL1, TIE1, TIMCC, TIMM13, TIMP1, TIMP2, TIPRL, TJP1, TJP2, TKFC, TKT, TLE1, TLN1, TLN2, TMCC2, TMED2, TMED9, TMEM167A, TMEM68, TMEM87A, TMOD1, TMOD3, TMPO, TMSB10, TMX3, TNC, TNFAIP8, TNPO3, TNS2, TNXB, TOLLIP, TOM1, TOMM20, TOP1, TOP2B, TOR1AIP1, TP53BP1, TP53RK, TPD52, TPD52L1, TPD52L2, TPI1, TPM1, TPM2, TPM3, TPM4, TPMT, TPP1, TPP2, TPPP3, TPRKB, TPT1, TRA2A, TRAPPC3, TRAPPC8, TREML1, TRIM2, TRIM25, TRIM28, TRIM35, TRIO, TRIOBP, TRIP10, TRIP11, TRIP12, TRNT1, TSC22D1, TSC22D3, TSLIG3B, TSN, TSNAX, TSSK4, TST, TSTD1, TTC38, TTLL12, TUBA1C, TUBB, TUBB1, TUBB2A, TUBB4B, TUBB6, TUFM, TUSC3, TWF1, TWF2, TWSG1, TXN, TXNDC12, TXNDC5, TXNL1, TXNRD1, U2AF1, U2AF2, U2SURP, UAP1, UBA1, UBA3, UBA5, UBA6, UBAC2, UBAP2L, UBE2A, UBE2G1, UBE2H, UBE2I, UBE2L3, UBE2N, UBE2O, UBE2R2, UBE2V1, UBE2V2, UBE2Z, UBE4B, UBFD1, UBL5, UBL7, UBLCP1, UBR1, UBR4, UBTF, UBXN11, UBXN7, UCHL3, UFD1, UFL1, UFM1, UGDH, UGP2, UGT1A1, UMPS, UPF1, UPP1, UQCR10, UQCRB, UQCRC1, UQCRH, UROD, USP14, USP15, USP21, USP39, USP47, USP5, USP7, USP8, UTRN, VAMP8, VAPA, VAPB, VARS1, VASN, VASP, VAT1, VCAM1, VCAN, VCL, VCP, VDAC1, VDAC2, VIM, VIRMA, VNN1, VPS11, VPS25, VPS26A, VPS26B, VPS29, VPS35, VPS36, VPS4B, VTI1A, VTI1B, VTN, VWF, WASF2, WBP11, WBP2, WDFY1, WDR1, WDR12, WDR18, WDR5, WFDC2, WFS1, WTAP, XDH, XPNPEP1, XPO1, XPO7, XRCC4, XRCC5, XRCC6, XRN2, YAP1, YBX3, YIF1B, YKT6, YLPM1, YTHDC1, YTHDF3, YWHAB, YWHAE, YWHAG, YWHAH, YWHAZ, YY1, ZC3H13, ZC3H15, ZC3H18, ZC3H4, ZFP91, ZFPL1, ZFR, ZNF207, ZNF428, ZNF638, ZNF706, ZRANB2, ZYX
